Gene lists read by software from the paper's tables and supplementary files (Rummagene). Names were converted to human gene symbols, whatever the organism studied; row order is not kept.

Genes (469): SCD5, AMOTL1, PRDM12, DZIP1L, AGTR1, TAAR5, MKX, RIMBP3, TPBG, ARHGEF17, STEAP2, SLC13A5, HRCT1, ADAP1, PKNOX2, NID2, ARHGEF10, TKT, RBL1, HRK, CRTAC1, ABCB1, APCDD1, FRMPD1, DCLK1, EPS8L1, CEACAM1, PKIB, NPHP4, CRIM1, KIF1A, LRRC75A, ISYNA1, RTL6, ALDH1A1, EFS, ZNF701, UGT2B7, PROM2, FAM241B, HHIPL2, LGALS9C, DNAJA4, ATP2C2, PRKX, PAK6, ZNF675, ZNF431, MRAP2, MTTP, CRYM, SLC67A1, ZDHHC13, PRSS35, PTGR1, TIMP2, ZNF662, DBN1, SPAG4, PYGM, PLEKHG4, RAB3D, ZNF880, BCHE, SPINT2, MPP2, VANGL2, UGT2B10, MGST1, IL20RA, ZNF502, HACD1, ZNF808, GFRA3, NFATC2, ZNF501, ARHGEF4, OSGIN1, OBSCN, ATP1B2, SRXN1, C6orf132, UGT1A9, TMEM74, EIF4E3, DMKN, IGF2, FHOD3, PIGR, CDRT15, MCHR1, RASGEF1A, EPHA10, ZNF415, TMEM64, TTYH1, TSPYL5, BICDL2, FBN1, SEPTIN6, EPHB1, DIRAS1, PDE4C, CLCNKA, EPB41L4A, GATA5, MELTF, EPCAM, SCAMP5, AKR1C1, EPHX3, RADIL, SCN3B, GLIPR1L1, XKR9, GRIN2A, ZNF677, ADGRL1, KRTCAP3, FUT1, CLEC2L, ZFPM2, XK, IGF1R, PGAM2, PLXNB3, PRAP1, SCTR, STON1, MMEL1, AKR1B15, SPEM1, TRIM74, FABP1, KRTAP5-7, SLC9A3, RTL4, SAMD13, RGS11, SMPX, FAT3, FZD9, ZNF506, SH3RF2, MAP2, VAX2, ATP6V0E2, FAM110B, MN1, LYPD6B, BOP1, ZNF493, QSOX1, ZFHX4, HMGN5, BMP8A, NCK2, PCYT1B, GALC, CDCA7, GGH, ENPP7, ASPH, COL6A1, PMEPA1, SACK1B, NPTX2, SOX2, SLC22A12, NOX5, KCND1, WTIP, SPACA6, RBM24, KCNG1, XKR5, SDK2, CEL, PTCH1, ARRB1, GPR19, ZNF43, UGT1A5, FES, SHH, DTX3, WFDC1, LTBP1, B3GNT5, TSLP, SPANXB1, DMRTA1, TRIM16, SALL2, PRDM13, TMEM200C, PDZD2, MCMDC2, ZFP28, ASB4, LAYN, SH3YL1, ADGRA2, ZNF773, WNT7B, RIC3, SLC22A17, INSYN1, TXNRD1, SEPTIN5, GPR75, TANC2, ZNF93, GPRIN2, PRSS16, OPRL1, RNLS, ZNF630, ZNF430, GGT6, BMP8B, COL23A1, PAPLN, TLE6, CAMK2B, GPR83, TMEM132E, SPECC1, ALKAL1, PRSS8, LYPD6, KIAA1549, DUOXA1, SLC4A3, MAP9, TAFA5, ADAMTS15, KCNS3, CA11, LINGO1, B3GNT7, NPY1R, ALDH1L1, A4GNT, KCNJ16, ZNF594, EDNRA, PEG3, SYNDIG1, UGT2B28, PLEKHG4B, EHF, ANKRD37, UNC5B, ZNF813, CCDC74A, PTPRS, FBXW10B, CAND2, PLPP2, CRB1, ENTREP1, SLC45A4, MCTP2, SLC25A36, BLM, DTNA, HHIPL1, UGT1A6, EVC2, FAM13A, TUB, SUSD3, RUNDC3B, FSTL1, SECTM1, TMEM125, TRIM50, RET, MIXL1, NFATC4, POLR3G, KCNB2, ECM1, ARSI, VSNL1, TACSTD2, TBX1, ZNF667, KAZN, PLAG1, ADGRB1, RIPPLY1, TFPI, ZNF83, ENPP5, CCNI2, GAL3ST1, LRFN4, HS6ST2, ZNF611, ITIH5, DLG3, TLX1, ZNF665, ZNF287, ZIK1, RNF183, CES2, MARVELD1, FBLN1, CNTFR, ATP8B2, AIF1L, AKR1B10, LARP6, LACTB2, ZNF845, EPB41L1, TCEAL7, PTK7, MSI2, NQO2, GCOM1, ZNF347, ANXA8, SVEP1, SIX1, CLDN2, MAB21L3, GLB1L2, TNNT2, TRMT9B, LRRC4, GALNT12, RAMP1, PIWIL4, CACNA1H, DUOX1, ENTREP2, CALCR, CHST3, CYP2J2, FRAS1, B3GAT1, KIF5C, ADGRV1, SLC60A1, PNMA8A, FZD1, FBXL16, GUCY1A1, ITGA9, KCNH3, ACSS3, NKAIN2, RND2, PRDM16, PXDN, CPAMD8, RRS1, EPHB3, ABCB4, DOCK8, PIR, TMT1B, STEAP1, NKD2, ABCC2, KREMEN2, AKR7L, MBOAT2, ZNF879, SYT2, MAPK10, PODXL2, ASPDH, CCDC110, EHD3, ASB9, KYNU, FBXW10, ZNF468, LDHAL6B, CCDC9B, SLC14A1, HUNK, EVA1A, IKBKG, NLGN3, SYNM, HOXA3, TPD52L1, NSUN7, TMED3, C20orf203, MAPK13, B3GALT4, NPTXR, WNK2, NETO2, MEX3B, TIAM2, AP3B2, MMP17, ZKSCAN7, TMPRSS13, ZNF610, OSBPL7, FUZ, APBA2, ZNF528, B3GNT8, DBNDD1, SLC7A10, FNDC4, H2AC25, GRID2IP, KCNH2, MTMR11, CFAP69, TNFRSF12A, GASK1A, TSKU, CELF6, KCNIP3, PRRX2, SDK1, PLGLB2, LMTK1, PHETA2, CKMT2, TMEM240, FAHD2B, DEPDC7, CRMP1, NRSN2, ADGRG5, ULK2, SAMD14, ELF4, DEGS2, MPZ, ZNF714, FTL, CTF1, PIEZO2, CYP7B1, KIF3C, TGFA, PRODH2, C8orf48, EVC, KCNQ1, MIOX, PIMREG, PTPRN2, B4GALNT4, ADGRG1, ECRG4, FZD8, PDGFD, KHDRBS3, MYO10, APOF, MINAR1, ADAM11, ZNF519, ZNF135
Column: HEP4-2-718-s002.docx-5-gene_symbol
Caption: Supporting Information 1  Click here for additional data file

Paper: PMC5983165
